Paper: PMC12533216 (part 1 of 5)
Source: Rummagene, which extracts columns of genes from supplementary tables. Genes are given as human symbols even where the study used another organism, and not in the table's order.

Column: 41598_2025_Article_21595.nxml-Table_4-Gene
Genes (89): SNX31, KCTD8, CPA2, FXYD2, CTRB1, PLVAP, S100A14, C11orf96, PRKCB, DOCK8, FSTL5, INS, TMEM176A, BASP1, YBX3, IAPP, JUN, F10, NUP210L, CALCRL, LAPTM5, COL6A1, PODXL, ADGRL2, SAMSN1, ARHGAP15, TULP2, KCNC2, PKIB, ERBB4, KRT19, CPB1, LCP1, MFGE8, MMP16, KRT7, GPC6, SST, RBP4, EGLN3, LAMA4, GC, DPYSL3, LGALS3, MET, CTRB2, IFI27, LRFN5, ANXA3, PDE4C, EPS8, EYA4, KCNT2, SYCN, FLT1, COL6A2, HDAC9, PPP2R2B, LGALS1, UCHL1, TMEM176B, THSD7A, ADGRL4, ZNF385D, PRSS1, CHRM3, SERTM1, TINAGL1, CTRC, DLL1, CELA3A, SPARC, ERO1B, PLA2G1B, SLC38A1, CACNA2D3, BGN, IRX2, SRGN, LCN2, NPFFR2, HADH, PTPRC, PECAM1, DNAH2, DOCK2, RND3, CPA1, MYOF

Column: 41598_2025_Article_21595.nxml-Table_4-Unnamed_5
Genes (85): SNTG1, PIK3R5, LRFN5, KCTD16, INS, EMP1, PPY, ERG, GLI2, TRPM3, COL6A2, ITGAX, ABCC3, NIBAN1, DPYSL3, LAMC2, SLC25A37, SVIL, ZNF704, SAMD5, KCTD8, PTPRC, ARHGAP15, KCNT2, SST, ADGRL2, PXDN, PPP2R2B, ADGRL4, DOCK10, CHRM3, CYRIA, EBF1, MYO1E, NLRC5, PTPRB, MMP16, NRG1, CALCRL, CD44, DNAH12, ZFP36L1, CDH11, CSF2RA, MECOM, GPC6, PPM1E, CASR, CD109, RALYL, CACNA2D3, SLC35F4, ZFPM2, ADAMTS12, TENM3, COL4A1, DSCAM, EDNRA, LAMA4, THSD4, COL4A2, SMAD3, GCG, MYOF, NUP210L, KYNU, FLT1, CD93, TTR, THSD7A, ERBB4, TENM2, ZEB2, GULP1, ARHGAP26, TC2N, YAP1, PMEPA1, FSTL5, PLVAP, DOCK2, PDE4C, ZNF385D, HDAC9, TPH2

Column: 41598_2025_21595_MOESM6_ESM.xlsx-snRNA-seq-Gene
Genes (1020): GAD2, MBP, SPAG16, CDKAL1, SHANK3, HOMER2, ABI1, MLXIP, SNED1, CLEC16A, DYNC1I1, ZDHHC14, LPP, CLIP1, SMURF2, ANXA11, STAU1, CARS1, UBE2E3, TLE4, UBC, MYO9B, CSRNP3, DPYSL3, DNAAF9, CAMKMT, BTBD7, TMEM132D, CTTNBP2, SMARCC1, IARS1, MAP2, CTSL, NRG1, PPP1R15A, INS, BAIAP2L1, LSAMP, COL6A2, RASEF, SOS1, MAML3, ARHGAP31, TAF1D, RUSC2, RASGEF1B, PACRG, SMAD3, PPARD, MAP3K2, TRIM2, IGF2R, TMOD1, ABL2, RAP1GDS1, GNAI1, CDC42BPB, NR2C2, ERBB4, DIAPH1, PDE4D, TTR, TMEM51, GOLGA8B, CUX1, CYRIA, FBXO34, MEIS1, AFDN, STK32B, RNF130, ITPR2, SLMAP, DNAJC9, RAB8B, CTTN, MAPK1, NAV2, TTC8, PARVA, ABL1, EXOC6, THRB, SEMA6D, SOX5, PICALM, RPL13A, POU6F2, CPE, ADAM9, ITGAX, FUS, NCALD, CEP192, HNRNPU, PRKACB, ANKRD36C, MT-ND5, INSR, DOCK4, BACH1, CADPS2, FAM107B, SH3BP5, FAM110B, EEIG1, NDRG1, SIPA1L1, RNF144A, NAALADL2, NUMB, PDE4B, CDH13, MYO5C, LEKR1, PDK3, PITPNC1, LUZP1, LRRFIP1, NUP210L, TRIO, VWDE, CCSER1, PLCXD3, ATP1B3, ITSN2, DHX15, HSPA9, ERO1B, CCDC88A, COG5, KCNT2, FOXO1, PXDN, MED13L, PPM1E, TSHZ2, PECAM1, LPXN, ASPH, MT-CO3, NFIB, FMN1, HYDIN, DAB2, SLK, IQCB1, GCLM, PDE4C, SLC4A4, VCP, SEC11C, ITGA3, PPP2R3A, ARHGAP44, MCF2L2, MT-ND4, MAP3K20, SPTBN1, RPL5, TPM3, NAA16, DNAJC2, CCNH, DGKH, QKI, MYO1E, ARHGAP10, TMEM135, GRB10, ELL2, TERF2IP, PAG1, CDH11, USP53, LRRTM4, RUFY3, CADPS, EIF5B, GULP1, CTRB1, TNFAIP8, CTNNB1, SLCO5A1, SLC28A3, SAT1, PHLPP1, TJP1, EIF1, RND3, MCU, UPF2, PPM1L, DOCK8, B4GALT5, WWC1, ROBO1, ANXA4, HIF1A, AMPD3, UGDH, PUM3, SAMD5, PTMA, AGAP1, ANKUB1, SYNCRIP, TGFBR2, FOXN3, SIPA1L2, TSHZ1, DDX52, WDR43, TMEM165, ZEB1, PACS1, ARHGEF3, PPP3CA, ZSWIM6, SH3GL2, PITPNB, SEMA3E, L3MBTL4, NRP1, SNX9, DMD, GAB1, CHKA, ME1, KLHL24, RNF150, ZC3H12C, ZCCHC14, LCORL, EYS, TRAF5, MORF4L1, RIOK3, RANBP17, DHX32, FBXL20, ST3GAL6, STK3, DOCK1, RAB31, JAKMIP2, GCLC, NRCAM, PCSK2, RABGEF1, UGCG, RACK1, GAS2, CTNNA1, CACNA2D3, WRN, CD93, PTPRN2, DNM3, CACNA1C, PSMD12, SP3, RDX, FOSL1, CAMK1D, C6orf62, VGLL4, BICC1, TCF25, SMURF1, RAPGEF1, ATP1B1, AKAP13, TSG101, ITGA2, FKBP1A, TGFA, THSD7A, ANAPC5, RPL26, NAV3, GZMM, CFLAR, MPDZ, MEIS2, ATP13A3, MITF, G3BP1, FAM241A, PACSIN2, PSD3, TCF7L2, PAPSS2, EPS8, SOD2, EOGT, CREBBP, DOCK2, PARD3, ADAMTS12, FOXO3, RAPGEF4, NPAS2, LENG8, PLXDC2, RIMBP2, MBNL1, STAG1, FTL, LCP2, RUNX1, PRKCE, ERG, NCOA7, TENM2, ARHGEF7, VCL, SLC6A6, PBX3, PFKFB3, ST3GAL1, RAB12, KIRREL3, MTMR7, PAWR, EPB41L4A, HSP90AB1, PELI2, TJP2, MT-CYB, GLI2, B3GALNT2, ARHGAP8, TFPI, ENAH, PXK, ZFPM2, IQGAP1, PLPP1, NFKBIZ, SLC25A37, ULK4, TTC33, RNF19A, ABR, RIF1, SLC38A1, GTPBP4, HLA-B, GLP1R, ATP8B1, SYT14, GABRB3, CPNE8, BACE2, SSH1, KLF6, SLCO3A1, NBEA, ANKRD11, SQSTM1, TUBB6, GRIA4, CALD1, HIBADH, TENT5A, NAV1, PEAK1, FYRD1, GALNT2, PALM2AKAP2, CDK17, PRUNE2, POLG2, KCNB2, SORL1, FBXL7, GDAP1, GLG1, PDZD8, DNTTIP2, TTC3, UNC80, PIK3R5, SNX29, ATOSA, BMPR1B, TCF4, EXT1, MT-CO1, MTX2, PAK3, CALCRL, IFRD1, TAOK3, CXCL8, RPLP0, GATAD2B, NMNAT2, CREB3L2, SHANK2, LMO7, PELI1, DOCK10, FER, ROR1, ABCC8, WDR59, PLCG2, ETV6, EIF3J, CASR, RB1CC1, SNTB1, B2M, ELMO1, GTF2E2, FGD6, ADAM10, TC2N, KYNU, STARD13, ROCK2, PTPRG, GNA13, ENOX1, ITGA1, SAMD4A, NPEPPS, PLEKHG1, PPP2R5C, FTH1, MPRIP, NCAM1, NCOA3, PCBP2, LRPPRC, TUT7, RPS18, PRKCA, PKIB, MT-ND3, USP3, HLA-A, DPYD, MBD2, NAP1L1, FMN2, CRIM1, KIF5C, ZNF385D, RASAL2, WWTR1, MAP3K13, PLCB4, MTUS1, SPATS2L, PLEKHA5, MCC, TPD52, DENND5A, RGS7, ZNF483, SST, DSCAML1, THSD4, ARID5B, RPL21, PDE9A, CNTNAP5, YWHAQ, MYO5B, BTG1, ANKRD44, LRCH1, RRBP1, KIAA1217, LIPH, NFE2L2, NLGN4Y, RNF13, SPSB1, CD109, STXBP6, SRGAP1, TXNRD1, DDX5, LRFN5, RPL10, ETV1, AKT3, PBX1, MARCHF3, NALCN, RB1, MYO1B, CD99, UCHL1, RLIM, LGR4, DDX21, ZMIZ1, PTPRK, RNF149, DAPK2, DIP2C, RCAN2, CNKSR3, GATAD2A, CATSPERB, LNX2, CHIC2, SF3B1, CCDC138, PDCD4, DACH2, ANXA2, SLC4A10, LRCH3, TMEM87A, CNTN5, PPP2R2B, CCPG1, PRKCH, SYNE1, TBC1D15, ARHGAP15, SLC41A2, KPNA4, STAM, MT-ND2, PSEN1, SIPA1L3, LINGO2, MYH9, MAP1B, SLC4A7, TPM1, CBLB, RASGRP3, LAMC1, MAPKAPK2, KCTD16, ZEB2, FNIP2, EMP1, RBM25, ROBO2, KCNJ6, SLC38A2, BNIP3L, DRC8, NIBAN1, POLR2B, ASAH1, AGBL4, YAP1, STK31, PRKD1, STK24, CEP170, RAPGEF6, GAB2, MET, ADGRA3, USP25, PDGFC, CHST9, TNS3, SCD5, ARHGAP21, FLT1, RBM47, PPP3R1, PHIP, TBC1D4, GNAS, DOCK5, FSTL5, FAM13A, DYSF, PDE3B, PNPLA8, ATP9B, CHST11, CHRM3, MSN, PTPRC, CD44, MACC1, ARHGEF10L, LRIG1, RUNX1T1, ATP11A, GSK3B, REG1A, RPL13, RPL37A, RAI14, ERBIN, GLS, EDNRA, EIF2AK3, FCHO2, FMNL2, PPP1R12A, RBMS1, LURAP1L, TBXAS1, DTWD1, RPL41, GMDS, ELK3, ST18, LAMA4, RPLP2, RPS19, CYTH1, ATF4, ARAP2, MCTP2, MT-CO2, CNST, RPL24, CMTM8, ZNF704, HK1, ABCC3, MAP3K5, MYO10, ZFYVE16, ARHGEF28, TMOD3, RNF24, MYO6, VPS37B, APLP2, RNF145, NUP153, PLS3, PDE10A, UBA6, PIAS1, GNG12, DGKD, SMOC1, NEGR1, HIPK2, DNAH7, SEPTIN10, ECHDC2, OSMR, PTPRE, EEF1A1, TSPAN7, PPFIBP1, UBE2E2, FCHSD2, FKBP5, ANKRD10, SH3RF1, KLRD1, SNAP91, PTPRM, SFMBT2, SLC49A4, UBE2R2, RASA2, MOB1B, ARMC2, RREB1, RPS25, DACH1, PPP2R2D, H3-3B, CSNK1D, NEDD4L, AUTS2, FRMD4A, PTPN12, SLC16A10, FAM135B, MTR, PTPRB, PARP14, FAM135A, TTC28, KLHL5, HLA-C, PLCB1, EIF4A1, ESRRG, GPC6, DOCK9, SLC35F4, MMP16, RHPN2, IGF2BP2, UBE2H, FAM13B, ARHGEF12, COL4A1, EEPD1, ICA1, CELF2, ABHD3, TOP1, MAML2, PLCL2, MALT1, ITGB1, SLC7A2, XKR4, IGFBP7, WWC2, CD2AP, ARPC2, DDX18, ANO6, SLC23A2, LAMC2, RPS8, MACROH2A1, SSH2, SASH1, UBE2E1, MYO5A, DOCK3, SLC30A8, TRHDE, RNF38, JARID2, NEK7, AGPS, MTUS2, TNKS, ZNF83, ARHGAP24, ANXA5, NPC1, FRMD3, TBC1D8, COL4A2, SMIM14, MAP4K4, RPL15, IPO7, TMED5, EML4, LRMDA, LARGE1, PSMD14, RPL27A, FARP1, TRPM3, MTAP, FHIP1A, PHTF2, SNTG1, HNRNPDL, BCAT1, SRRM2, CAST, SLC35F3, CDH1, TENM3, CMSS1, CDYL, WDR26, ASB3, TANC1, ATRN, DNAH12, ABCA1, SAMD3, DIAPH2, IL1RAP, CCDC50, YWHAZ, WIPF1, AUH, RAPGEF5, GAPDH, COBL, SLC38A9, UBE2G2, ADGRL2, DMGDH, PCSK5, BMP2K, NOL10, PIK3CB, SYK, PDE3A, FYN, PABPC1, SLC2A13, CERK, CMIP, ACTR2, SESTD1, OGT, BTBD10, MECOM, PPY, NCEH1, PCMTD1, TM4SF1, GRIA3, CLTA, MT-ND1, FBXO11, NPAS3, CYP3A5, PSAP, LDLRAD4, PTPRD, KIAA0319, RNF213, AHR, EBF1, PRKAG2, TANK, SRRM3, RPLP1, MGST1, KCNMB2, EZR, DLG2, NFIA, KALRN, WWP2, STAG2, SNAP25, JAK1, APP, SVIL, CARD11, KCTD8, CEMIP2, RASGRF2, CDC73, ANKRD6, OXSR1, NAMPT, MYRIP, IL6ST, FGF12, CCDC91, RPL23A, YWHAE, RAB2A, ESYT2, CYRIB, LMTK2, UBE2K, CREB5, R3HDM2, PMEPA1, CACNB2, COBLL1, ACTN4, GCG, VMP1, TNPO1, ABLIM1, TOX, SPRED2, TPH2, GARRE1, DCDC2, SPATA13, PAX6, AK3, KCND3, UMAD1, PRKG1, ARHGAP12, BANP, SEPTIN9, DENND2C, RALA, ZFAND5, OSBPL10, RTN1, LIMA1, CAPZA1, PARP4, ST6GALNAC5, MAGI3, RPS2, INPP4B, ANKS1B, XPO6, NALF1, ARHGAP29, TBC1D23, ADAMTS9, RAPH1, SCAI, NPM1, ARHGAP26, BICD1, VPS53, ADAM28, GAREM1, NRP2, KIF13B, MANBA, FGF14, MYOF, STK39, TRIM56, MAMLD1, RPL11, NRXN1, YES1, HADH, SCAF11, GPCPD1, OSBPL8, GNAQ, PALLD, LIMS1, SP100, CLINT1, NOL4, HNRNPK, MEF2A, GRK3, SEL1L3, SNRK, DPP6, CDK14, ASAP1, ACSL4, SPRED1, ACTB, ATP11B, CDC42, HMGCLL1, RBPMS, VAT1L, AFG2A, MAN2A1, CAPN2, GNPTAB, CDC37, CADM1, MEF2C, JAG1, COL6A1, GBE1, ATRNL1, NFASC, MGAT5, TMEM178B, CD59, ANK3, HDAC4, RAPGEF2, RASSF8, IER3, MT-ATP6, CFAP70, BMPR2, NR3C1, MYH10, PARD3B, DSCAM, TTLL7, HDAC9, TXN, CSNK1E, EPB41L3, SEC14L1, STXBP5L, PCLO, ADGRV1, TRPS1, ARHGAP17, DENND1B, ZFP36L1, KCNMA1, DOCK11, LHFPL2, RAC1, ABCC1, NRF1, SDK1, RHOQ, CACNA2D1, RALGPS1, BMERB1, ELF1, CTNND1, RAB11FIP1, CLIC4, LYN, SPOCK3, RIC1, NLGN1, RORA, PLVAP, PODXL, SLC7A11, MLLT3, MICU1, ADGRL4, MTHFD1L, CSF2RA, NLRC5, FGFR1, SH3KBP1, HYCC1, HS6ST3, RALYL, GRB2, PKP4, ANGPT2

Column: 41598_2025_21595_MOESM7_ESM.xlsx-Overlap_acinar_marker_genes-Gene
Genes (77): MET, PABPC1, NIBAN1, SAT1, GRB10, ZFP36L1, BACE2, RAPGEF5, RAB11FIP1, CYP3A5, MTUS1, CAMK1D, PARVA, IL6ST, LGR4, FAM107B, RBM47, NFIB, TANC1, UGDH, NFKBIZ, EXT1, BAIAP2L1, ETV6, TPM1, MGAT5, VMP1, WWC2, THRB, CHRM3, MECOM, PRKG1, MAP3K13, MYH9, PBX1, SH3RF1, KIAA1217, IFRD1, CTRB1, CEMIP2, ANKRD36C, SOD2, SLC25A37, RASGRP3, FAM13A, GULP1, ARHGAP24, CATSPERB, LIMA1, CADPS2, TNFAIP8, REG1A, SLC16A10, TC2N, DDX5, RRBP1, PDCD4, RASEF, FHIP1A, AKAP13, CD44, INSR, FTH1, MAP3K5, PTPRK, SPATA13, BCAT1, ZNF704, USP53, SMAD3, NFIA, UBE2H, MACC1, LYN, PELI2, SNTB1, PCMTD1

Column: 41598_2025_21595_MOESM7_ESM.xlsx-Overlap_alpha__marker_genes-Gene
Genes (55): CNKSR3, CPNE8, SAMD4A, LRRFIP1, SLC35F4, KCNMB2, SNED1, DACH1, GCG, PTPRN2, SNTG1, ELL2, PDE10A, SOX5, KCND3, GLS, TTR, KCNJ6, MYH10, GRIA3, FGF12, AUTS2, PAK3, SNAP25, MAMLD1, PPP2R2B, DMD, MOB1B, WWC1, RGS7, FAM110B, SLC7A2, HS6ST3, CPE, PDE3B, PALLD, SIPA1L3, PRKCE, SMOC1, FSTL5, SPOCK3, MMP16, DSCAM, RNF144A, DAPK2, STK32B, TMEM178B, GPC6, USP25, POU6F2, STARD13, MTMR7, ZDHHC14, PCSK2, CACNB2

Column: 41598_2025_21595_MOESM7_ESM.xlsx-Overlap_beta_marker_genes-Gene
Genes (100): PKIB, TSHZ2, PAPSS2, KCNMA1, ATRNL1, SNAP91, SLC2A13, GAD2, NRG1, AKT3, VAT1L, RAPH1, DOCK10, NALCN, SLC30A8, NOL4, CADM1, MEIS2, FMN1, GLP1R, PRUNE2, STXBP5L, SYT14, UCHL1, LDLRAD4, CCSER1, ROR1, ROBO2, TPD52, TTLL7, SCD5, NFASC, MCTP2, GNAS, ROBO1, NAV3, DOCK3, GRIA4, ERO1B, ARHGAP44, KCTD8, MAML3, ABCC8, SNX29, INS, SORL1, CASR, RIMBP2, SLC4A10, ADGRV1, SPAG16, TBC1D4, SEMA6D, VWDE, PLCL2, SAMD3, HADH, AGBL4, PTPRD, TRPM3, KCNB2, DPP6, PLCXD3, ASAP1, DYNC1I1, TTC3, CACNA2D1, CHST9, CD99, FMN2, LINGO2, ZNF483, ZNF385D, KIF5C, MCF2L2, PPM1L, HMGCLL1, DNM3, DACH2, SLC4A7, KIRREL3, PPM1E, NBEA, CNTN5, CADPS, TMEM135, MTUS2, UNC80, SLC6A6, PLCB4, SIPA1L2, NALF1, LSAMP, ME1, FGF14, TRIM2, TMOD1, HDAC9, NMNAT2, ANKRD6

Column: 41598_2025_21595_MOESM7_ESM.xlsx-Overlap_delta_marker_genes-Gene
Genes (43): SEC11C, EXOC6, GAS2, TMEM132D, THSD7A, NPAS3, RORA, ADGRL2, NEGR1, LCORL, ADGRV1, AUTS2, MCC, DSCAM, CADPS, MAP1B, GABRB3, GAD2, RALYL, HMGCLL1, SNED1, ERBB4, LRMDA, KCTD8, SDK1, DSCAML1, NCOA7, FGF12, EYS, PACRG, GPC6, RUNX1T1, SST, KCNT2, CNTN5, LRFN5, KCNB2, LDLRAD4, DPYSL3, SASH1, SAMD5, TENM3, ST6GALNAC5

Column: 41598_2025_21595_MOESM7_ESM.xlsx-Overlap_ductal_marker_genes-Gene
Genes (158): STK24, USP53, DDX52, TANK, SEPTIN9, ADAM10, MACC1, ZNF83, ARHGAP26, TFPI, PAWR, EPS8, EPB41L4A, KLF6, LARGE1, PKP4, ARHGAP8, SEL1L3, BACH1, LPP, L3MBTL4, TJP2, CAPN2, SH3RF1, LMO7, EXT1, PRKCA, TANC1, SAT1, ARHGAP21, ERBIN, TXNRD1, ANO6, SHANK2, TUT7, MYO6, RASEF, RHPN2, RASAL2, GMDS, ANXA11, ADGRA3, CTTN, LAMC2, PTPRM, RAPGEF5, HIF1A, SLC41A2, ADAM9, CD59, ITGB1, MYOF, UGCG, NAALADL2, ANXA4, FARP1, DOCK5, ANXA2, BICC1, PARP4, GRB10, ITGA3, CFLAR, RANBP17, LURAP1L, MPRIP, RNF213, ZSWIM6, RUNX1, AKAP13, LGR4, SLC28A3, IGF2BP2, NCEH1, CTNNB1, YWHAZ, TMEM51, FMNL2, LIMA1, IL6ST, NPAS2, LAMC1, EEIG1, RBPMS, NAMPT, KIAA1217, ATP1B1, CYP3A5, ACTN4, CEMIP2, TPM1, MET, DIAPH1, ARAP2, NPEPPS, B4GALT5, DCDC2, PTPRK, CLINT1, NUMB, MAML2, CCDC50, SRGAP1, MAP3K20, TGFA, CD2AP, OSMR, BAIAP2L1, WWC1, MYH9, EZR, GULP1, SLC4A4, NFIB, SPATS2L, MYO1E, TCF7L2, LIPH, UBC, YAP1, VPS37B, PARP14, AFDN, BACE2, CRIM1, MYO10, ADAMTS9, FGD6, ATP11A, ARHGEF3, VMP1, PDGFC, VCL, SMAD3, WWTR1, SVIL, PMEPA1, SPTBN1, GNG12, ABCC3, MYO5B, THSD4, PARD3, CAST, ITGA2, WWC2, RNF19A, CTNND1, TRIM56, SLC38A1, DGKH, KIF13B, ANK3, ANKRD36C, RBM47, PCSK5, PPP2R3A, SP100

Column: 41598_2025_21595_MOESM7_ESM.xlsx-Overlap_gamma_marker_genes-Gene
Genes (29): CHRM3, ATRNL1, TENM2, PDE3A, NALF1, SRRM3, TOX, CARD11, FGF14, PCLO, LSAMP, CNTNAP5, LRMDA, RALYL, CACNA2D3, THSD7A, DPYSL3, NLGN1, NRXN1, ANK3, CMTM8, MLLT3, INPP4B, ANKS1B, NRG1, KCTD16, CACNA2D1, PXK, MEIS1

Column: 41598_2025_21595_MOESM8_ESM.xlsx-Overlap_acinar_marker_genes-AC007368_1
Genes (84): MECOM, SOD2, SESTD1, LYN, PSD3, RASGRP3, PRKG1, CADPS2, MGAT5, PABPC1, LIMA1, MACC1, CTRB1, LGR4, PARVA, RAB11FIP1, WWC2, IL6ST, MTUS1, ETV6, THRB, MET, RBM47, KIAA1217, RRBP1, RNF213, SPATA13, BAIAP2L1, SH3RF1, FTH1, SLC16A10, ZFP36L1, SNTB1, ANKRD36C, PELI2, ZNF704, UGDH, BACE2, ESYT2, FAM13A, GULP1, CAMK1D, PCMTD1, SMAD3, FAM107B, MYH9, MAP3K13, RASEF, REG1A, CDKAL1, CYP3A5, IFRD1, VMP1, TANC1, ARHGAP24, NFIA, CHRM3, PDCD4, TPM1, NFIB, INSR, DDX5, FHIP1A, CATSPERB, AKAP13, BCAT1, USP53, PTPRK, TC2N, SAT1, UBE2H, NIBAN1, MAP3K5, CEMIP2, GLG1, CD44, TNFAIP8, EXT1, RAPGEF5, PBX1, NFKBIZ, SLC25A37, TNS3, GRB10

Column: 41598_2025_21595_MOESM8_ESM.xlsx-Overlap_alpha__marker_genes-AL139383_1
Genes (58): DACH1, AUTS2, PTPRN2, GLS, PPP2R2B, KCNMB2, SNAP25, RUFY3, USP25, RGS7, GCG, MTMR7, PRKCE, PCSK2, LRRFIP1, SLC35F4, FAM110B, GPC6, SNED1, POU6F2, KCNJ6, PALLD, FSTL5, STK32B, MAMLD1, SAMD4A, SNTG1, MYH10, SOX5, SMOC1, GRIA3, MMP16, SIPA1L3, DSCAM, KCND3, GDAP1, CPNE8, STARD13, WWC1, ELL2, PDE3B, SDK1, SLC7A2, TMEM178B, HS6ST3, DMD, RNF144A, TTR, CNKSR3, SPOCK3, DAPK2, ZDHHC14, MOB1B, CPE, PAK3, PDE10A, CACNB2, FGF12

Column: 41598_2025_21595_MOESM8_ESM.xlsx-Overlap_beta_marker_genes-ABCC8
Genes (99): ROR1, SLC6A6, TRPM3, MAML3, CD99, ROBO2, SLC4A7, ZNF483, PPM1L, MEIS2, SPAG16, ZNF385D, TBC1D4, TRIM2, NALF1, RAPH1, NAV3, DPP6, SYT14, PPM1E, TMEM135, FGF14, TTLL7, LDLRAD4, MTUS2, ME1, ARHGAP44, VWDE, UNC80, SNX29, KIRREL3, VAT1L, GLP1R, SLC2A13, CADM1, SAMD3, HMGCLL1, PLCL2, NFASC, PLCXD3, ROBO1, FMN1, PRUNE2, DOCK10, PKIB, NMNAT2, KCNB2, GAD2, PLCB4, ANKRD6, HADH, AGBL4, DYNC1I1, ATRNL1, KIF5C, GRIA4, SORL1, GNAS, ERO1B, PAPSS2, DOCK3, TSHZ2, NOL4, NRG1, CADPS, DACH2, SIPA1L2, FMN2, PTPRD, INS, LSAMP, KCNMA1, NBEA, TTC3, ASAP1, UCHL1, ADGRV1, LINGO2, KCTD8, RIMBP2, NALCN, DNM3, MCF2L2, AKT3, STXBP5L, CCSER1, SLC4A10, HDAC9, MCTP2, CACNA2D1, TMOD1, TPD52, CHST9, CNTN5, SEMA6D, SNAP91, CASR, SCD5, SLC30A8

Column: 41598_2025_21595_MOESM8_ESM.xlsx-Overlap_delta_marker_genes-AC092691_1
Genes (25): LRFN5, ADGRL2, RORA, KCNT2, NCOA7, EXOC6, RUNX1T1, NEGR1, ST6GALNAC5, GAS2, MCC, MAP1B, SASH1, RALYL, NPAS3, TENM3, PACRG, SST, ERBB4, EYS, THSD7A, LCORL, SEC11C, DPYSL3, DSCAML1

Column: 41598_2025_21595_MOESM8_ESM.xlsx-Overlap_ductal_marker_genes-ABCC3
Genes (89): ARHGAP26, EEIG1, PMEPA1, NAALADL2, TGFA, SPATS2L, ARAP2, EPS8, ARHGEF3, TMEM51, PRKCA, TJP2, TCF7L2, UGCG, SLC38A1, THSD4, LAMC1, SLC41A2, CD59, PARD3, PDGFC, SEPTIN9, LIPH, ANXA11, CTNNB1, RANBP17, MYOF, NPEPPS, RHPN2, CLINT1, AFDN, PKP4, SEL1L3, KIF13B, ZNF83, CAPN2, EZR, DGKH, TUT7, ARHGAP8, B4GALT5, LAMC2, VCL, ADAM10, IGF2BP2, DOCK5, FGD6, STK24, SLC28A3, CRIM1, RASAL2, CAST, OSMR, ACTN4, SP100, UBC, PARP14, NUMB, GNG12, LPP, PCSK5, DDX52, MYO1E, FMNL2, YAP1, SVIL, EPB41L4A, ITGB1, TFPI, ITGA2, BACH1, ADAMTS9, VPS37B, MAML2, CD2AP, RUNX1, ERBIN, SHANK2, LMO7, PTPRM, LURAP1L, NPAS2, ARHGAP21, TANK, ANXA2, MPRIP, ITGA3, ADAM9, CFLAR

Column: 41598_2025_21595_MOESM8_ESM.xlsx-Overlap_gamma_marker_genes-ANKS1B
Genes (14): OSBPL10, TENM2, NLGN1, NRXN1, SRRM3, CMTM8, MEIS1, PCLO, KCTD16, CARD11, PXK, CACNA2D3, TOX, PDK3
